Paper: PMC10959666
Source: Rummagene, which extracts columns of genes from supplementary tables. Genes are given as human symbols even where the study used another organism, and not in the table's order.

Column: main.nxml-Table_1-Gene
Genes (26): GHR, ILK, MTERF3, CDH3, AURKB, PLK1, CCND1, AGL, CDC25A, RGS2, CGRRF1, GRWD1, PXMP2, TOP2A, PHKB, SNCA, MSRA, TPM1, GSTZ1, WASF3, EPHA3, MYLK, XBP1, CDK1, MVP, PGM1

Column: main.nxml-Table_1-Gene_1
Genes (27): CHAC1, CDC25A, TIMELESS, SNAP25, SMARCA4, ADRB2, STXBP1, TUBB6, ETS1, EIF4EBP1, GAPDH, GHR, UBE2L6, ALDOC, GDPD5, PYCR1, TLR4, TCEAL4, LBR, SYNGR3, KIF20A, ORC1, TRAM2, UBE2C, E2F2, SNCA, CCNB1

Column: main.nxml-Table_2-Kinase
Genes (10): ERN1, MAPK13, MAPK3, CSNK1E, CDK1, ARAF, MAPK1, CDK2, ABL1, PAK1

Column: main.nxml-Table_2-GBM
Genes (10): SRPK1, CAMKK2, ABL2, MAP4K5, LATS1, PRKCI, ABL1, KIT, CDK2, CAMK2G

Column: main.nxml-Table_2-Kinase_3
Genes (10): PIK3CA, CDK2, TAOK3, CIT, MAP4K5, TNK2, PAK1, CDK1, IRAK1, CAMKK2

Column: main.nxml-Table_2-UCEC
Genes (10): CAMKK2, ERN1, MAP3K1, IRAK1, PLK1, ARAF, MAPK14, TAOK3, SRPK3, CSNK2A1

Column: main.nxml-Table_2-Unnamed_12
Genes (10): PLK1, TNK2, CAMKK2, CIT, MAP4K5, MAP4K4, ARAF, MAP3K1, IRAK1, MAPK3

Column: mmc1.xlsx-TableS1-TableS1_KinPred-RNA_model_prediction_results_of_Breast_cancer_related_to_Figure2_and_Table1
Genes (184): CDKL5, CDK5, PRKACG, PIK3CA, EEF2K, ATM, PTPN11, RPS6KB1, PTPN1, RPS6KB2, IKBKB, MAP4K4, PRKCD, RPS6KA6, MARK2, LIMK1, ARAF, CDK14, CAMKK2, PDPK1, STK3, MAPK3, TAOK3, TTK, IKBKE, PDK1, SGK1, AKT3, PRKACA, MAPK14, PRKD3, RAF1, PRKCA, PAK3, MAP4K5, PKN2, MTOR, PRKCE, VRK1, MAPK1, NEK6, PRKG1, MAP2K4, CDK4, KIT, NLK, CAMK2A, CDK17, GSK3B, CHEK2, MAPK11, IRAK1, PKN1, SRC, ABL1, AXL, HIPK2, SRPK3, PRKAA1, MAP3K8, PLK4, CDK7, TNK2, PIK3CB, MAP3K7, PTPRG, PIM3, PTK6, MAST1, CLK4, UHMK1, PLK1, EIF2AK1, PRKCB, RPS6KA4, PLK2, SIK1, PPP3CB, AURKB, PIM2, MKNK2, RPS6KA5, MAPKAPK3, FYN, SGK3, ATR, PPP2CA, STK38, LATS2, PRKG2, PAK4, RPS6KA3, SRPK1, DAPK1, MAP3K1, PAK1, DYRK1A, MAPK9, RPS6KA2, PHKG2, YES1, MAP3K3, MARK3, NEK2, CSNK1D, BMP2K, TAOK1, AURKA, SLK, MAP3K15, BRSK2, CLK2, PPP3CC, HIPK3, ABL2, ROCK1, PDGFRB, CAMK2D, CSNK2A2, CSNK2A1, MINK1, PTK2, CAMK2B, PPP2CB, CDK6, PPP3CA, LIMK2, CAMK4, PLK3, MELK, CSNK2B, CDK1, LATS1, MAPKAPK5, ULK1, PRKD1, PRKCI, MAPK13, BRSK1, MAPK8, MARK1, PRKDC, MAP2K6, MAP3K2, ROCK2, MAPK10, PRKACB, MAPK12, DYRK2, FAM20C, CAMK2G, CHEK1, AKT2, PAK2, CHUK, MAPKAPK2, RPS6KA1, CDK9, CDK16, PRKD2, CDC7, PRKAA2, RET, MAP3K11, TBK1, CSNK1E, GSK3A, AKT1, ERN1, MAP3K5, CSNK1A1, PRKCZ, PRKCQ, STK4, PIM1, CDK12, CLK1, CIT, MAP2K1, PRKAB1, CDK2, BRAF, SIK2, MAP2K2

Column: mmc2.xlsx-TableS2-TableS2_KinPred-RNA_model_prediction_results_of_Glioblastoma_multiforme_related_to_Figure2_and_Table1
Genes (139): PHKG2, RPS6KB1, MAP2K2, SIK2, CDK9, CDK17, PRKAB1, TBK1, MKNK2, AKT2, MAPK14, RPS6KA3, RPS6KA1, CDK4, YES1, HIPK3, ABL1, MAPK1, CAMK2G, CHEK1, ROCK2, PLK1, PDGFRB, RAF1, MARK1, SIK1, CSNK2B, CHUK, MAPK3, MAP3K1, TTK, LIMK2, AKT3, PRKDC, CSNK1D, PRKACA, CAMK2D, MAP4K5, PRKCB, AURKA, FAM20C, TAOK1, MAP4K4, AURKB, MAP2K4, ABL2, MAP3K2, MAP3K15, MAP3K3, DYRK1A, CHEK2, MAPKAPK2, MAPK12, MTOR, BMP2K, PRKAA1, IKBKB, PPP2CA, MELK, IRAK1, MARK3, GSK3B, SGK1, CAMK2A, MAST1, PRKD1, LCK, CSNK1A1, CAMK2B, SRPK3, PRKCE, IKBKE, MAP2K1, ATR, LATS1, JAK2, PTPRJ, PKN1, ROCK1, EGFR, PAK4, CSNK1E, MAP2K6, ARAF, TAOK3, PPP2CB, CDKL5, PRKACB, CLK1, KIT, PAK2, PRKCD, PRKCQ, PRKAA2, LIMK1, PKN2, PIK3CB, PIK3CA, RET, PIM3, CIT, ATM, SRPK1, DUSP3, RPS6KA4, MAPK9, MAP2K3, PIM2, DYRK2, CDK1, RPS6KA2, MAPK8, CDK7, AKT1, TNK2, CSNK2A1, ERN1, CAMKK2, SRC, PAK3, MARK2, STK3, CDK2, PTPRE, PAK1, ULK1, PRKCI, STK4, PRKCA, CSNK2A2, PDPK1, MAPK10, EIF2AK1, BRAF, CDK5, PIM1, FYN, MINK1, CDK6

Column: mmc3.xlsx-TableS3-TableS3_KinPred-RNA_model_prediction_results_of_Hepatocellular_carcinoma_related_to_Figure2_and_Table1
Genes (185): CAMK2D, CDK7, TBK1, MAP3K15, PRKDC, STK3, MAPK13, CDK4, TNK2, PDGFRB, RPS6KA3, SLK, MAPK1, PAK2, ABL1, CDK16, RET, PPP3CB, HIPK2, MAP2K3, PLK1, PLK3, PDK3, MAP2K6, MAP3K7, PRKCB, EIF2AK1, CDK2, CAMKK2, CAMK2A, PAK3, MARK1, HIPK3, CSNK1A1, YES1, PIM1, PKN2, STK38, PPP1CA, PDPK1, MAPKAPK5, ERN1, MAPK8, NUAK1, JAK2, KIT, PKM, BMP2K, CAMK2G, PRKAA1, ATR, PKN1, MAST1, MAP2K1, NEK7, CHEK1, MAPK12, AURKA, CDK9, MYLK, CDK17, TTBK1, ROCK2, MKNK2, PRKCG, MAPK9, PIM3, CSNK2A1, PRKCA, RPS6KA2, CDC7, UHMK1, PRKCI, CDK12, CSNK2A2, DUSP3, PDK1, ARAF, MAPK14, MAPKAPK2, MAP2K4, RPS6KB2, CHUK, CDK5, MAP4K4, AKT2, MAP3K6, LIMK2, PAK5, CDK6, LATS2, BRAF, RPS6KA5, CAMK2B, DAPK1, ULK1, PRKD1, PRKG1, ATM, ABL2, PDK4, CDK1, TTK, SGK1, MARK2, SRPK3, GSK3B, PPP2CB, FAM20C, SIK2, GRK5, PDK2, RPS6KA4, ROCK1, MAPKAPK3, CLK2, PIM2, PRKCE, VRK1, MAPK3, CIT, PRKD2, CAMK4, AKT3, MAP3K2, LIMK1, SRC, PRKCZ, CSNK2B, MYLK3, TAOK1, LATS1, MAP2K2, CLK1, MINK1, PPP3CA, PRKAG2, MELK, SRPK1, PRKACB, DYRK2, GSK3A, CDKL5, PPP3CC, PIK3CA, PRKAB1, DYRK1A, VRK2, MARK3, FYN, MAPK10, MAP4K5, RAF1, RPS6KA1, SIK1, AKT1, AURKB, STK4, PHKG2, PTPRJ, PPP2CA, MAP3K5, TAOK3, IRAK1, CSNK1D, PRKACA, PIK3CB, PAK1, EEF2K, MTOR, RPS6KB1, PAK4, MAP3K1, PRKAA2, CSNK1E, IKBKB, PRKG2, PRKACG, PRKCD, CLK4, PRKCQ, MAPK11, MAP3K3, RPS6KA6, PRKD3

Column: mmc4.xlsx-TableS4-TableS4_KinPred-RNA_model_prediction_results_of_Lung_squamous_cell_carcinoma_related_to_Figure2_and_Table1
Genes (183): SRPK3, CDK1, MAP2K3, SGK3, PRKG1, PIK3CA, MAST1, CAMKK2, CDC7, PIK3CB, YES1, STK38, CSNK1E, CSNK2B, RPS6KB2, MAP4K5, CDK16, ABL2, BMP2K, PRKD2, MAPK9, MELK, RPS6KA4, MINK1, PKM, DYRK1B, PRKAA2, STK3, PPP2CA, CDK5, ARAF, SRPK1, CSNK2A1, PKN2, PDK1, PIM3, PKN1, MAPK1, UHMK1, CHEK1, CSNK1D, PLK1, AXL, STK4, FAM20C, LCK, MARK2, PRKCZ, PRKCA, PAK1, MAP3K5, MAPK10, ROCK1, PRKCB, CAMK2B, PRKACG, IKBKB, GRK2, JAK1, MAP3K8, CLK4, TNK2, PPM1D, AURKB, RIPK3, TAOK3, TAOK1, CDKL5, AKT2, ATM, CDK9, HIPK2, PRKD3, ATR, PRKDC, MAPKAPK2, SGK1, DYRK1A, MAPKAPK3, PRKACA, CAMK2A, CSNK1A1, PRKCD, JAK2, SRC, FYN, PIM2, CDK17, CSNK2A2, RAF1, PRKCI, PRKG2, ABL1, GSK3A, CDK4, MAP2K4, CDK7, LIMK1, EIF2AK1, MAP2K2, HIPK3, MERTK, MAP3K7, PTPN1, PLK3, CDK14, MAPK12, CDK2, MKNK2, PRKCQ, HCK, ERN1, SIK2, PRKCG, CAMK2D, RPS6KA1, CLK2, DYRK2, CHEK2, RPS6KA2, PAK2, GSK3B, MAPK13, PPP2CB, CAMK2G, MAPK14, CLK1, TTK, PTPRG, FER, CIT, MAP3K3, RET, PRKD1, AKT3, MAP2K6, AKT1, WNK1, PPP3CC, MAP2K1, CAMK4, RPS6KA5, RPS6KA3, PAK4, SLK, PDGFRB, MAPK3, ROCK2, BRAF, IKBKE, MTOR, IRAK1, MAPK8, AURKA, MAP3K15, PRKAB1, VRK1, ULK1, MAP4K4, PRKCE, LRRK2, PRKACB, RPS6KA6, MAPK11, PDPK1, KIT, MARK1, MAPKAPK5, MAP3K1, GRK5, MAP3K2, PPP3CB, EGFR, LATS1, RPS6KB1, PPP3CA, PAK3, PRKAA1, MARK3, PIM1, CDK6, PHKG2, LIMK2

Column: mmc5.xlsx-TableS5-TableS5_KinPred-RNA_model_prediction_results_of_uterine_corpus_endometrial_carcinoma_related_to_Figure2_and_Table1
Genes (166): MAPK8, CSNK2A2, CDK1, PDPK1, MAPKAPK3, PLK1, PRKCQ, PRKAA1, CSNK2B, CDK7, NLK, PRKACA, NEK6, YES1, SERPINA2, MAPK7, LATS1, PRKCH, GSK3B, PDGFRB, NEK2, LATS2, PRKCA, PAK1, PLK3, AKT3, CIT, PAK2, CDK9, ATM, LIMK2, PKN2, PIM3, PRKACB, RPS6KA4, EEF2K, IKBKB, MAP3K1, MAP2K1, MAP3K2, RET, CAMK2B, CAMK4, MAP2K2, ERN1, BRAF, HIPK2, ATR, PRKG1, RAF1, DYRK2, SRPK1, PAK3, CAMK2D, TAOK3, PRKAB1, RPS6KA5, HIPK3, PIK3CB, CDK6, GSK3A, DYRK1A, MARK2, STK38, ANTXR1, CDK4, IKBKE, MAPK11, PRKD1, CSNK2A1, MTOR, MKNK2, PRKCE, BMP2K, PKN1, CDK12, CHEK2, AKT2, AKT1, MAPK14, ROCK2, CDC7, SGK1, CDK17, PPP2CA, PRKCI, CHUK, ULK1, ABL1, PAK4, IRAK1, CSNK1E, STK4, MELK, PRKCD, MAPK3, LIMK1, MAP4K5, MAP3K7, MAP3K8, CDK5, DAPK3, RPS6KA2, CDK2, PIM1, PRKD3, MARK3, PPP3CC, SRPK3, PRKG2, RPS6KA3, CAMK2G, SGK3, MAPK9, JAK2, CSNK1A1, FAM20C, PPP3CB, PRKCZ, MAPKAPK2, PRKAA2, RPS6KA1, TTK, DAPK1, KIT, PHKG2, MAPK1, RPS6KB2, TBK1, STK3, EIF2AK1, DUSP3, SIK1, PRKDC, MAP4K4, PIK3CA, MAP3K3, MAST1, CHEK1, MAPK10, MINK1, AURKA, FYN, CDKL5, TAOK1, PPP3CA, CAMK2A, CLK1, PIM2, PRKCG, CAMKK2, AURKB, PRKD2, ROCK1, MAP3K15, RPS6KB1, MAPKAPK5, PRKACG, PRKCB, PTPRJ, CLK2, MAPK13, ARAF, MAPK12, TNK2, ABL2
